Paper: PMC3090190
Source: Rummagene, which extracts columns of genes from supplementary tables. Genes are given as human symbols even where the study used another organism, and not in the table's order.

Column: ddr092.nxml--Nearest_gene
Caption: discovery and replication samples. Of the SNPs reported in these two European GWASs (Table **5**)  Lookup of top SNPs for SBP and DBP from the meta-analysis of CHARGE and Global BPgenCASZPMS1MDS1MTMR9EFCAB1CACNBCYP17APLEKHAATP2B1SH2B3GPR73-ARHGAP25MSTULK4CACNB2PLEKHA7ATP2BTBX3-TBX5CSK-ULK3
Genes (10): PMS1, ULK4, ATP2B1, MECOM, CACNB2, PLEKHA7, CLXN, ATP2A2, SH2B3, MTMR9
